Paper: PMC7782087
Gene lists read by software from the paper's tables and supplementary files (Rummagene). Names were converted to human gene symbols, whatever the organism studied; row order is not kept.

Column: MOL2-15-195-s006.docx-2-Gene_symbol
Caption: collected data on age, sex, race, smoking status, stage, and genomic alterations (see Table **S1**)  Table S1. Demographic features of SCLC cohort (N=90). Table S2. qPCR Primer sets for ChIP analyses. Table S3. Gene alterations in the third c‐SCLC patient. Table S4. Collapsed gene list of microarray analysis  Click here for additional data file
Genes (13): ZNF703, NT5C2, TP53, RAD51C, JAK1, CIC, FGF14, PIK3CB, RB1, CREBBP, FANCA, ERBB2, TENT5C
